Paper: PMC4758811
Source: Rummagene, which extracts columns of genes from supplementary tables. Genes are given as human symbols even where the study used another organism, and not in the table's order.

Column: mmc1.docx-0-GENE
Caption: Supplementary material
Genes (5): POLG TFAM NPPA NRF1 HPRT1
